Gene lists read by software from the paper's tables and supplementary files (Rummagene). Names were converted to human gene symbols, whatever the organism studied; row order is not kept.

Genes (29): DCN ECM1 EDIL3 EFEMP1 EFEMP2 FN1 FSTL1 GRN HEXA HMCN1 HSPA5 HTRA1 IGFBP4 INHBA LTBP1 LUM MFAP4 NID1 PDIA4 PGS1 PLOD1 POSTN PTX3 SERPINE1 SFRP1 THBS2 TIMP1 TPP1 VCAN
Column: MOL2-15-2011-s001.docx-0-Symbol
Caption: predominantly populated with ~ 74% S‐type cells based on morphological criteria (Fig. 1A, Fig. **S1A,B**)  Fig. S1. Characterization of SK‐N‐SH derived S‐type cells. Fig. S2. S‐type cells protect NC3 cells from apoptosis by co‐cultivation. Fig. S3. LA1‐5s cells promote the viability of NC3 cells from apoptosis by co‐cultivation. Fig. S4. S‐type cell CM promotes NC3 cell viability. Fig. S5. S‐type cell CM promotes cell viability in TAE684‐treated NC3 cells. Fig. S6. LA1‐5s CM promotes cell viability in LA1‐55n cells. Fig. S7. Activation of STAT3 signaling by IL‐6 in NC3 cells. Fig. S8. RNA‐Sequencing analysis of S3 and NC3 cells. Table S1. Candidate gene list  Click here for additional data file

Paper: PMC8334291
